Source: Rummagene, which extracts columns of genes from supplementary tables. Genes are given as human symbols even where the study used another organism, and not in the table's order.

Genes (1129): ABCA9, ABCC3, ABCC4, ABI1, ABLIM1, ABLIM3, ABR, ACACA, ACBD6, ACER3, ACOXL, ADAM17, ADAM18, ADAM28, ADAM29, ADAMTS16, ADAMTS19, ADAMTS5, ADAMTS6, ADAMTS8, ADAMTSL4, ADAP2, ADGB, ADGRB3, ADGRE1, ADGRF1, ADGRG2, ADGRL2, ADGRL3, ADGRV1, ADISSP, ADNP, AFG2A, AGAP1, AGAP2, AGBL2, AGBL4, AGPAT4, AGXT2, AHRR, AIG1, AKAP12, AKR7A2, AKR7A3, AKT3, ALK, ALPK1, AMZ2, ANAPC1, ANK2, ANKH, ANKIB1, ANKRD11, ANKRD17, ANKRD30BL, ANKRD31, ANKRD36, ANKRD44, ANKRD45, ANKS1A, ANKS1B, ANO2, ANO5, ANO6, ANXA10, AOPEP, AP3B1, AP3S1, APBA2, APC2, AQP9, ARFGEF3, ARHGAP10, ARHGAP15, ARHGAP21, ARHGAP23, ARHGAP24, ARHGAP26, ARHGAP9, ARHGEF25, ARHGEF28, ARHGEF3, ARHGEF33, ARID1B, ARID2, ARL15, ARSF, ASAH1, ASAP2, ASCC3, ASH1L, ASIC2, ASPDH, ASPHD2, ASTN1, ASTN2, ATAD3C, ATG10, ATG12, ATG2A, ATG7, ATG9B, ATP10B, ATP11C, ATP1B2, ATP23, ATP2A2, ATP5ME, ATP6V1C2, ATP8A1, ATRX, ATXN1, ATXN7L1, AUTS2, AVIL, AVL9, AXDND1, AXIN1, B3GALNT2, B4GALNT1, BABAM2, BACH1, BACH2, BAIAP2, BANP, BASP1, BBS7, BCAS3, BCL2, BCL2L2-PABPN1, BCL6, BDP1, BEND4, BIRC6, BMP8A, BNC2, BORA, BORCS5, BRCA1, BRD10, BRINP3, BRIX1, BRWD1, BTBD16, BTBD18, BZW2, C1QTNF12, C22orf23, C7orf33, CA10, CA13, CAB39, CACNA1D, CACNA1E, CACNA2D3, CACNB2, CACNG4, CADPS2, CAMK1D, CAMK2D, CAMK2G, CAMKMT, CAMTA1, CAP1, CAPN11, CAPN3, CAPS2, CAPSL, CARMIL1, CBX3, CCDC102B, CCDC137, CCDC3, CCDC30, CCDC50, CCDC62, CCDC85A, CCDC91, CCL28, CCND1, CCNT2, CCSER1, CCSER2, CCT3, CD320, CD58, CD96, CDC73, CDH10, CDH12, CDH13, CDH18, CDH8, CDK11A, CDK12, CDK14, CDK4, CDK6, CDKAL1, CDKL2, CELF4, CENPS-CORT, CEP350, CEP44, CEP70, CEP72, CEP85L, CEP89, CERT1, CFAP61, CGREF1, CHFR, CHRM5, CHST11, CHST13, CHST6, CIBAR1, CLIC5, CLINT1, CLIP4, CLPSL1, CLPTM1L, CLSTN2, CMBL, CMC1, CMYA5, CNTLN, CNTNAP2, COA1, COASY, COG1, COL19A1, COL23A1, COL26A1, COL4A6, COL9A1, COPG2, CORIN, COX7B2, CPA6, CPE, CPEB2, CPLANE1, CPSF1, CRHR1, CRIM1, CRMP1, CRTAC1, CRTC2, CRYL1, CSMD1, CSMD2, CTDSP2, CTNNA2, CTNNBL1, CTNND2, CTXN3, CUBN, CUL1, CUL3, CUX1, CUZD1, CWC27, CWH43, CXXC5, CYFIP2, CYP3A7, CYP4Z1, CYRIA, CYTH1, DAB1, DACH1, DAG1, DBF4B, DBX2, DCAF5, DCAKD, DCC, DCDC2, DCLK1, DCTN2, DCTN4, DDAH1, DDI2, DDIT3, DDX1, DDX6, DDX60, DENND1A, DENND4B, DGKG, DHRS13, DHX15, DHX35, DHX36, DHX57, DHX58, DHX8, DIAPH2, DICER1, DISC1, DISP1, DLC1, DLG2, DLGAP2, DMD, DMRTA1, DMXL1, DNAH10, DNAH14, DNAH17, DNAH2, DNAH5, DNAH6, DNAH7, DNAJB13, DNAJC11, DNAJC25, DNASE2B, DNMT3A, DOCK2, DPH5, DPH6, DPP10, DPP6, DPT, DPYD, DROSHA, DST, DTWD2, DYRK1A, E2F3, E2F6, EBAG9, EBF1, EEF1AKMT3, EEFSEC, EEIG2, EEPD1, EFCAB5, EFCAB7, EFTUD2, EHBP1L1, EIF4E3, ELAPOR1, ELAVL4, ELMO1, EML5, EMSY, ENO1, ENOX1, ENPP3, EP300, EPB41, EPB41L2, EPB41L4A, EPC2, EPHA5, EPS8, ERBB2, ERBB4, ERC1, ERCC8, EXOC3, EXOC4, EXT2, EYA2, EYS, EZH2, F8, FAAP24, FAM114A1, FAM120A, FAM149A, FAM168A, FAM184A, FAM20B, FAM76A, FARS2, FBRSL1, FBXL7, FBXO11, FBXO42, FBXO8, FBXW4, FCHO1, FCHSD2, FCRL5, FER, FGD6, FGF13, FGF14, FGFR1, FGFR4, FGGY, FHIT, FIGN, FILIP1L, FLACC1, FLYWCH1, FNDC3B, FOCAD, FOLH1, FOXK1, FOXM1, FOXO3, FOXP1, FREM1, FRMD1, FRMD4A, FRYL, FSHR, FSIP1, FSTL4, FTO, G3BP1, GAB2, GABRB1, GALNT10, GALNTL6, GATAD2B, GBP7, GCNT2, GDPD4, GEMIN5, GEN1, GLI1, GLIS1, GLIS3, GLRX3, GMDS, GOLT1B, GON4L, GPA33, GPC4, GPNMB, GPR139, GRAMD2A, GREB1, GRHL1, GRIK2, GRIN2A, GRK1, GRM8, GRXCR1, GRXCR2, GSDME, GSK3B, GTF2F2, GTF2H5, GTF2I, H3-3B, HARS1, HCN4, HDGFL2, HECTD3, HERC2, HFM1, HGF, HIC2, HIVEP3, HLF, HMGCL, HNF1B, HNRNPC, HORMAD1, HPCAL1, HRH4, HSD17B3, HSD17B4, HSD17B7, HSF2, HSPA14, HTR1E, HTR2A, HTR2C, HTT, HYKK, IFT172, IFT80, IGF1R, IGF2BP3, IKBIP, IKZF3, IL13RA2, IL15RA, IL26, ILF3, IMMP2L, ING3, INHBC, INHBE, INSR, INTS11, INTS9, ITGA8, ITK, ITPR1, ITPR3, ITSN1, JAKMIP1, JAM3, JMJD1C, KAT7, KCNAB2, KCNIP4, KCNN3, KCNQ5, KCNS3, KDM4C, KHDRBS2, KIAA1328, KIF1B, KIF5A, KIF5C, KIF6, KLF12, KLF3, KLHL2, KLHL29, KLHL8, KMT2A, KRTAP2-4, KSR1, KSR2, LAMA2, LCOR, LDB2, LGALS13, LHCGR, LIFR, LINGO2, LIPE, LIPH, LMBR1, LNX2, LPCAT1, LPIN1, LPP, LRATD1, LRIG3, LRMDA, LRP1, LRP1B, LRRC71, LRSAM1, LSAMP, LSP1, LUC7L3, LUZP2, LYST, MACROD1, MACROD2, MAFG, MAGI1, MAGI2, MAGI3, MALSU1, MAML3, MAN1A1, MAP2, MAP2K6, MAP2K7, MAP3K4, MAP3K5, MAP4K3, MAP4K4, MAP7D1, MAPK10, MAPK4, MAPK9, MAPRE3, MARK4, MAST4, MASTL, MAX, MBD6, MBNL2, MCC, MCCC1, MCHR2, MCM8, MCM9, MCOLN2, MCTP1, MEF2C, MEGF9, MEIS1, METTL1, METTL14, METTL15, MGA, MGAT5B, MLC1, MLPH, MMD2, MMEL1, MNX1, MOCOS, MOGAT2, MPZL1, MRO, MROH2B, MROH9, MS4A4A, MS4A5, MSH2, MTAP, MTCL2, MTHFD2L, MTMR2, MTMR4, MTMR7, MTOR, MYCN, MYH13, MYH8, MYLK, MYLK4, MYOM2, MYT1, MYT1L, NAA25, NACA, NADSYN1, NALCN, NAV2, NBAS, NBEA, NBEAL1, NCAPD3, NCOA1, NCOA2, NDUFA12, NDUFS4, NEK8, NEURL3, NFASC, NFATC3, NHSL2, NICOL1, NID1, NIM1K, NIN, NIPBL, NISCH, NKAIN2, NKD2, NLK, NLN, NOL10, NOP2, NOTCH2, NPAS3, NPLOC4, NR2E1, NR6A1, NRDC, NRP2, NRXN1, NSD2, NSMCE2, NSRP1, NUBPL, NUDT1, NUMA1, NUP35, NWD2, NXPH1, OAS3, ODAD1, ODAPH, OLA1, OLFML1, ORC3, OS9, OSBPL9, OTUD7B, PABPC1, PACRG, PACS1, PALLD, PAPOLA, PAPOLG, PAPPA, PAPPA2, PARD3B, PARP8, PARVB, PATJ, PAX5, PBRM1, PBX1, PCCA, PCDH1, PCDH15, PCF11, PCM1, PDE11A, PDE1C, PDE4D, PDE4DIP, PDE6B, PDE7B, PDE8B, PDLIM4, PDLIM5, PDZD2, PDZRN4, PHF21A, PI4KB, PIK3R1, PIP4K2C, PKHD1, PKIB, PKP4, PLA2G4A, PLB1, PLCXD3, PLD5, PLEKHA1, PLG, PLS1, PLXDC1, PLXDC2, PMF1, POGZ, POLN, POLR2C, POLR3GL, POU2F2, PPARGC1B, PPFIA1, PPP1R12B, PPP2CA, PPP3CA, PPP6R3, PRDM16, PRELID2, PRKAA2, PRKAG2, PRKCA, PRKCB, PRKCE, PRKN, PRPSAP2, PRR11, PRR16, PRTFDC1, PSD3, PSMA1, PSPC1, PTH2R, PTK2B, PTK7, PTPN13, PTPN14, PTPRA, PTPRD, PTPRK, PTPRN2, PTPRS, PUS1, PUS10, PXK, PYY, QDPR, RAB10, RAB27A, RAB5C, RAD21, RAD51AP2, RAF1, RAI1, RANBP17, RAPGEF5, RARG, RASGRF2, RASGRP3, RBFOX1, RBM20, RBM27, RBM38, RBM47, RBMS2, RBMS3, RERE, RETREG1, RETSAT, REV3L, RGL1, RGS5, RGSL1, RIC1, RICTOR, RIF1, RIGI, RIMKLA, RIPOR2, RMDN2, RNF130, RNF138, RNF144A, RNF144B, RNF157, RNF167, RNF2, RNF212, RNF217, RNGTT, RNH1, ROBO1, ROCK2, RORA, RPS25, RPS6KA2, RPS6KA5, RPS6KC1, RPS9, RRM2, RSF1, RSPH9, RSRC1, RTN4R, RUSC1, RYR2, SAMD13, SAMD14, SAMD4A, SAT1, SATB1, SCAF8, SCARB2, SCFD2, SCLT1, SCMH1, SCN2A, SCNN1D, SCOC, SCYL1, SDC1, SDK2, SEC14L1, SEC24D, SEL1L2, SEMA3B, SEMA3D, SEMA5A, SEMA6A, SEMA6C, SENP7, SETD2, SETD7, SETX, SFSWAP, SGCD, SGCZ, SGF29, SH3GL1, SH3GL2, SH3PXD2A, SHANK2, SHCBP1L, SHQ1, SIPA1L1, SIPA1L3, SKA2, SKAP1, SKAP2, SLC12A2, SLC12A7, SLC13A2, SLC22A15, SLC22A25, SLC24A2, SLC25A12, SLC25A21, SLC25A40, SLC2A5, SLC2A9, SLC35F3, SLC37A3, SLC38A10, SLC38A11, SLC38A9, SLC39A11, SLC4A1AP, SLC4A7, SLC5A9, SLC6A17, SLC6A18, SLC6A19, SLC6A2, SLC6A3, SLC8A1, SLCO1B3, SLIT1, SLIT3, SLMAP, SLTM, SMAD5, SMARCA2, SMARCC2, SMC6, SMG1, SMIM7, SMURF2, SMYD2, SMYD3, SNAPC3, SNRPN, SNTG1, SNTG2, SNX10, SNX13, SNX9, SOBP, SOCS7, SORCS1, SOS1, SOX5, SP100, SP140L, SPACA1, SPAG16, SPATA6L, SPDYA, SPEF2, SPIDR, SPINK6, SPMIP2, SPMIP4, SPRED2, SPTB, SPTBN1, SRC, SREBF2, SRFBP1, SRGAP3, SRPK2, SSBP3, SSR3, ST3GAL6, ST6GALNAC3, ST6GALNAC6, ST8SIA4, STAG2, STAT1, STAT5B, STK32A, STPG4, STUM, STX5, STX7, STXBP5L, STXBP6, SUCLG2, SULF1, SUMO2, SUPT3H, SV2B, SV2C, SWAP70, SYCP1, SYNE1, SYNE2, SYNPR, SYNRG, SYT2, TAB2, TAF1B, TAF8, TANC2, TANGO6, TBC1D13, TBC1D24, TBC1D5, TBCD, TBL1XR1, TBX1, TCF4, TCF7L1, TCTN3, TDRD9, TEC, TEFM, TELO2, TENM2, TENM3, TENM4, TERT, TFAP2B, THAP4, THEMIS, THSD7A, THSD7B, TICRR, TIFA, TLE1, TLE5, TLK1, TLL2, TMCO4, TMED3, TMEM132B, TMEM132D, TMEM154, TMEM196, TMEM39B, TMEM40, TMPO, TMTC2, TMX1, TNFAIP3, TNFSF8, TNIP1, TNPO1, TNRC6B, TNRC6C, TOGARAM2, TOR1AIP2, TPD52L1, TPO, TPRG1, TPST1, TRA2A, TRAF5, TRANK1, TRAPPC12, TRDN, TRIM23, TRIM37, TRIO, TRIP13, TRMT61B, TRPM1, TRPM5, TSFM, TSHR, TSPAN5, TTC17, TTC28, TTC29, TTN, TTYH1, TTYH2, TULP1, TULP4, TUT4, TXNRD2, TYRO3, TYW1B, UBAP2, UBE2D2, UBE2O, UBE2R2, UHRF1, ULK4, UNC13A, UNC13C, USP28, USP29, USP32, USP49, USP53, UTP15, UTRN, VAT1L, VAV3, VCF1, VCPIP1, VEPH1, VIT, VPS13D, VPS45, VPS4B, VPS52, VSNL1, VWF, WDFY3, WDR17, WDR27, WDR35, WDR7, WIPI1, WNK4, WWC1, WWOX, XDH, XPO1, XPO7, XPR1, XRCC4, YIPF7, YJU2, YPEL5, ZBTB20, ZBTB35, ZBTB44, ZC3H11D, ZC3H3, ZCCHC7, ZCWPW2, ZDHHC14, ZDHHC7, ZFHX3, ZFPM2, ZFYVE16, ZIM2, ZNF146, ZNF19, ZNF202, ZNF214, ZNF274, ZNF277, ZNF337, ZNF346, ZNF454, ZNF529, ZNF532, ZNF540, ZNF704, ZNF714, ZNF787, ZNF844, ZNHIT3, ZRANB3, ZSWIM6, ZZEF1
Column: 41467_2020_18987_MOESM6_ESM.xlsx-3-Unnamed_1
Caption: identified somatic copy number variation (CNVs, Supplementary Data 2), structural variation (SVs, Supplementary Data **3**)  Supplementary Data 3

Genes (1108): AARSD1, AATF, ABCA10, ABCA12, ABCA9, ABCB5, ABCC3, ABCC4, ABCG4, ABI1, ABLIM1, ABR, ABTB3, ACACA, ACE, ACMSD, ACOT1, ACOT11, ADAM15, ADAM32, ADAM9, ADAMTS2, ADAMTS5, ADAMTS9, ADAMTSL1, ADARB2, ADGRA3, ADGRE3, ADGRL2, ADGRL4, ADGRV1, ADISSP, ADORA1, AFTPH, AGAP1, AGAP2, AGBL2, AGBL4, AHCTF1, AHRR, AK2, AKAP10, AKAP8L, ALK, ANK2, ANKRD11, ANKRD17, ANKRD24, ANKRD31, ANKRD36B, ANKRD50, ANKS1A, ANKS1B, ANLN, ANO2, ANO4, ANO5, ANO6, ANTXR2, AOPEP, AP2A2, APAF1, APBB2, APC, API5, APPBP2, ARB2A, ARHGAP10, ARHGAP15, ARHGAP19, ARHGAP23, ARHGAP24, ARHGAP26, ARHGEF3, ARHGEF33, ARHGEF5, ARID1B, ARID2, ARL15, ARMH1, ASIC2, ASTN1, ASTN2, ATAD3C, ATF1, ATF7IP, ATG10, ATG5, ATP10B, ATP1A1, ATP1A4, ATP1B2, ATP23, ATP2B4, ATP6V0A1, ATP6V1C2, ATP8A1, ATP8A2, ATRIP, ATRX, ATXN7L1, AUTS2, AVIL, AXIN1, B3GALNT2, B4GALT1, B4GALT7, BABAM2, BACH1, BAIAP2, BAP1, BAZ2B, BBS7, BCAS3, BCL6, BDH2, BDP1, BIRC6, BIVM, BMPR1B, BNC2, BORCS5, BRCA1, BRINP3, BRMS1L, BRWD1, BTBD16, BTNL8, C19orf47, C2orf69, C6, C7orf33, C8A, C8orf88, CA1, CA10, CACNA1E, CACNA1G, CACNA2D3, CACNG3, CACUL1, CADPS, CADPS2, CALCOCO2, CAMK1D, CAMK2B, CAMTA1, CANX, CAPN1, CAPN13, CAPN3, CAPS2, CARMIL1, CARS2, CASK, CBX5, CCDC102B, CCDC137, CCDC3, CCDC57, CCDC68, CCDC88C, CCDC91, CCNJL, CCNT2, CCSER2, CCT5, CD300LF, CDC73, CDH12, CDH13, CDH18, CDH4, CDH8, CDK5RAP3, CDK6, CDKAL1, CDKL2, CDYL, CEACAM16, CELF2, CEP131, CEP44, CEP68, CEP72, CERKL, CERT1, CFAP20DC, CHD9, CHN2, CHRM3, CHRM5, CHRNA5, CHST11, CHST6, CLBA1, CLEC19A, CLEC4E, CLINT1, CLIP4, CLK4, CLSTN2, CLVS1, CMIP, CMYA5, CNEP1R1, CNN1, CNST, CNTLN, CNTN1, CNTN5, CNTNAP1, CNTNAP2, COA3, COL21A1, COL23A1, COL4A6, COL6A2, COX7B2, CPD, CPE, CPLANE1, CPM, CPT1A, CPVL, CRAMP1, CRHR1, CRPPA, CRTAC1, CRTC2, CSMD3, CSNK1G1, CSRNP3, CTDSP2, CTNND2, CUBN, CUL1, CUX1, CWC27, CXXC5, CYFIP2, CYP19A1, CYP27B1, CYP4V2, CYRIA, CYTH1, DAB1, DBF4B, DCAF5, DCDC2, DCLK1, DCLK2, DCTN2, DCTN4, DDIT3, DDX1, DDX10, DDX60, DDX60L, DEFB108B, DENND1A, DENND1B, DEUP1, DGKG, DGKZ, DHX15, DHX35, DHX8, DIAPH1, DIAPH2, DLC1, DLG2, DLG4, DLGAP1, DLX4, DMD, DNAH10, DNAH14, DNAH17, DNAH2, DNAH5, DNAH7, DNAJB13, DNAJC18, DNAJC5G, DNASE2B, DOCK2, DPP6, DPYD, DPYSL5, DROSHA, DSCAML1, DST, DTNA, DTWD2, EBF1, EBF2, ECM1, EDIL3, EEF1AKMT3, EEIG2, EFCAB13, EFCAB5, EFTUD2, EGLN1, ELAVL2, ELAVL3, ELAVL4, ELMO1, ENAH, ENOX1, ENTREP2, EP300, EPB41, EPB41L4A, EPC1, EPC2, EPCAM, EPRS1, EPS8, ERBB2, ERBB4, ERCC8, ERGIC1, ESR2, ETFA, ETS2, EXT2, EYS, EZH2, FAAP24, FABP6, FAM135B, FAM168A, FAM171B, FAM174A, FAM184A, FAM193B, FAM47E, FAM78B, FARS2, FBF1, FBXL17, FBXL20, FBXL7, FBXO11, FBXW4, FER, FGF13, FGF14, FGF9, FGFR1, FGGY, FHIT, FIGN, FKBP5, FLACC1, FLT4, FN1, FNDC3B, FOCAD, FOSL1, FOXM1, FOXP1, FOXR1, FRYL, FSHR, FSIP1, FSIP2, FSTL4, FTO, FYB2, FZR1, G3BP1, G3BP2, GAB2, GABRB2, GABRG2, GALK1, GALNT10, GALNT14, GALNT18, GAP43, GARRE1, GASK1B, GATA3, GBE1, GBX2, GCH1, GEN1, GFRA2, GGNBP2, GIT2, GLI2, GLIS3, GLRX3, GMDS, GNG4, GOLPH3, GOSR1, GPHN, GPNMB, GPR176, GPR39, GREB1, GREM2, GRHL1, GRID1, GRID2, GRIK2, GRIN2A, GRK1, GRM4, GRM8, GSK3A, GTF2I, GULP1, GYS2, H3-3B, HACE1, HDAC9, HECTD4, HERC2, HGF, HK2, HLF, HMGA2, HMGCS1, HMGN4, HNF1B, HNRNPH3, HOXB3, HPCAL1, HRH4, HROB, HSF2BP, HSF5, HSPA14, HTR2C, HTR4, IFRD1, IFT80, IGF1R, IGF2BP3, IGFN1, IHO1, IKZF3, IL10RA, IL40, IL7R, ILF3, IMMP2L, INO80D, INTS11, IPCEF1, IRAK3, ITGA2, ITGA3, ITK, ITPR1, ITPR2, ITPR3, ITPRIP, ITSN2, JAKMIP1, JAKMIP2, JAM3, JDP2, JMJD1C, JMJD6, KANK4, KANSL1, KATNAL1, KCNA1, KCNG3, KCNH8, KCNIP1, KCNK5, KCNMA1, KCNN2, KCNQ5, KCNS3, KCTD16, KCTD8, KHDRBS2, KIAA0319, KIAA1328, KIAA1671, KIF5A, KIF5C, KIF6, KLF11, KLF12, KLHL29, KLKB1, KRT16, KRTAP1-1, KRTAP2-1, KSR2, KYAT1, KYNU, LAMA4, LCOR, LCP2, LECT2, LIMCH1, LINGO2, LIPE, LMBRD1, LMO4, LNPK, LOX, LPIN1, LRIG3, LRMDA, LRP1B, LRRFIP2, LSAMP, LUC7L3, LUZP2, LYST, MACROD2, MAD1L1, MAD2L1BP, MAGI1, MAGI2, MAGI3, MAK, MAML1, MAML2, MAML3, MAN1A1, MAOB, MAP2, MAP2K6, MAP2K7, MAP3K4, MAP4K4, MAPK10, MAPK4, MAPK9, MAPKAP1, MAST4, MBLAC2, MBNL2, MBTD1, MCC, MCCC1, MCF2L, MCM9, MCTP1, MED1, MED13, MED24, MEGF8, MEGF9, METAP2, METTL14, MFAP3L, MFF, MGA, MGAT5, MGAT5B, MGRN1, MGST2, MIER2, MINDY3, MIPOL1, MKS1, MLC1, MLLT10, MLPH, MMAB, MMP16, MNX1, MOB3B, MOCOS, MOCS2, MOGAT1, MPP7, MREG, MRO, MROH5, MROH7, MRPL40, MRPS18A, MS4A7, MSH2, MSH3, MTAP, MTCH1, MTCL2, MTMR2, MTMR4, MTNAP1, MTOR, MTR, MTUS2, MYCBP2, MYCN, MYH14, MYH8, MYO18A, MYO1D, MYO1E, MYO9A, MYOT, MYT1, NACA, NBAS, NBEA, NBEAL1, NCOA2, NCOA5, NCOR1, NDRG4, NECTIN1, NELL1, NEMP1, NET1, NF1, NFIB, NGF, NIM1K, NIPBL, NKAIN2, NLGN4X, NLGN4Y, NLK, NMT2, NOL10, NOL4, NOVA1, NPAS3, NR6A1, NRXN1, NSD1, NSDHL, NSG2, NSMCE2, NSRP1, NSUN2, NT5C1B, NTN1, NUBPL, NUFIP1, NUMA1, OAS3, ODAD1, ODC1, OLA1, OPRM1, ORC3, OS9, OTOF, OTULIN, OXR1, PABPC1, PACRG, PACS2, PALLD, PAM, PAPOLG, PARD3B, PARD6G, PARP1, PARVB, PATJ, PAX2, PAX5, PBX1, PC, PCCA, PCDH1, PCDH15, PCDH9, PCLO, PCSK2, PDE1C, PDE4D, PDZD2, PECR, PEX5, PHC3, PHF12, PHF3, PHKA1, PHRF1, PHYH, PI4KB, PIAS4, PIBF1, PIK3R6, PIN4, PIP4K2C, PITPNC1, PKHD1, PKIB, PLA2G4A, PLAGL1, PLB1, PLCB1, PLEKHD1, PLEKHG4B, PLG, PLPP3, PLS1, PLXDC2, PLXNA2, POFUT2, POLD1, POLDIP2, POLE, POLN, POLR2C, PPARGC1B, PPFIA1, PPM1B, PPM1E, PPM1F, PPP1CB, PPP1R1A, PPP3CA, PPP6R3, PRDM5, PRKCA, PRKCB, PRKCE, PRKDC, PRPH2, PRPSAP2, PRR16, PRR5, PRRC2C, PSD3, PSIP1, PSORS1C1, PTH2R, PTK7, PTPN14, PTPRA, PTPRD, PTPRG, PTPRJ, PTPRK, PTPRN2, PTPRS, QTGAL, R3HDML, RAB7A, RAD51B, RALGAPA1, RANBP17, RAPGEF5, RAPGEFL1, RARG, RARS2, RASA1, RASGEF1C, RASGRP3, RBFOX1, RBFOX2, RBM27, RBM47, RBMS1, RBMS3, RDH14, RERE, RETSAT, RFFL, RFPL1, RGS17, RGS5, RHBDL3, RHOT1, RICTOR, RIF1, RIMS1, RIN3, RMND1, RNF130, RNF145, RNF157, RNF2, RNF212, RNF217, RNGTT, ROCK2, RPL12, RPS25, RPS6KA5, RPS6KC1, RPUSD2, RRP15, RSRC1, RYR1, RYR2, SACK1F, SANBR, SART1, SATB1, SCAF4, SCARA3, SCFD2, SCIN, SCLT1, SCN2A, SCN3A, SCOC, SCUBE1, SDF2L1, SDK1, SDK2, SDR42E1, SDR9C7, SEC24D, SEL1L, SEMA3B, SEMA3E, SEMA4F, SEMA5A, SENP6, SENP7, SETD3, SETMAR, SETX, SEZ6L, SFSWAP, SFXN5, SGCA, SGCD, SGCZ, SGF29, SH3BGRL2, SH3GL1, SH3GL2, SH3TC2, SHANK2, SHCBP1L, SHLD1, SIL1, SIPA1L3, SKA2, SKAP1, SKAP2, SKP1, SLC12A2, SLC12A7, SLC12A8, SLC16A4, SLC1A6, SLC22A15, SLC22A2, SLC22A23, SLC22A4, SLC24A2, SLC24A4, SLC25A12, SLC25A17, SLC25A25, SLC2A9, SLC35D2, SLC39A11, SLC39A2, SLC3A2, SLC41A3, SLC44A5, SLC4A7, SLC6A16, SLC6A17, SLC6A18, SLC6A19, SLC6A2, SLC6A3, SLC7A14, SLC7A6OS, SLCO1B3, SLFN11, SLIT1, SLIT3, SLMAP, SMARCA2, SMARCC1, SMC6, SMCHD1, SMG1, SMG5, SMIM24, SMOC1, SMTN, SMU1, SMURF2, SMYD3, SNAP29, SNRPN, SNTB1, SNTG1, SNTG2, SNUPN, SNX13, SNX9, SOBP, SOCS7, SORBS1, SORCS1, SOS1, SOX5, SP6, SPAG16, SPAG17, SPARCL1, SPATA9, SPATS1, SPDYA, SPEF2, SPHKAP, SPIRE1, SPMIP4, SPTB, SPTBN1, SREBF2, SRGAP1, SRGAP3, SRPK1, SRPK2, SSH2, SSTR2, ST3GAL6, ST6GALNAC3, ST6GALNAC6, STAG2, STAM2, STARD8, STAT1, STAT5B, STIM1, STK31, STK32C, STK39, STON2, STOX2, STRA8, STRADB, STUM, STXBP5L, STXBP6, SULF1, SUMO2, SUPT6H, SV2C, SYAP1, SYN2, SYN3, SYNRG, SYT1, SYTL4, TAF11, TAF1B, TANC2, TANGO6, TAOK1, TBC1D22B, TBC1D24, TBC1D5, TBCD, TBKBP1, TBL1XR1, TBX4, TCF4, TCF7L1, TCP11, TDRD9, TEC, TENM2, TENM3, TENM4, TERT, THEMIS, THSD7A, THSD7B, TLE1, TLK1, TMCO1, TMEM131, TMEM132B, TMEM132C, TMEM143, TMEM151B, TMEM154, TMTC2, TNC, TNFAIP6, TNFRSF14, TNRC6C, TNS3, TOGARAM2, TOP6BL, TOR1AIP2, TP53BP2, TPI1, TPO, TPRG1, TRAPPC4, TRDN, TRERF1, TRIM2, TRIM37, TRIM59, TRIO, TRMT1L, TRMT61B, TRPC7, TRPM1, TSFM, TSPAN31, TSPAN5, TSPOAP1, TTN, TTYH1, TTYH2, TULP1, TXK, TXNDC8, TYRO3, TYW1B, UBAP2, UBE2D2, UBE2K, UBE2O, UBE2R2, UBE2Z, UBQLNL, ULK4, UNC13C, UNC45B, USP28, USP29, USP34, USP39, USP44, USP45, VANGL2, VASH2, VCF1, VIT, VPS4B, VPS54, VPS8, VSNL1, WAC, WASHC3, WASL, WDFY3, WDFY4, WDPCP, WDR27, WDR41, WDR43, WDR7, WIPF2, WIPI1, WNT3, WTAP, WWC1, WWC2, WWOX, XDH, XPO1, YTHDF2, ZBTB20, ZBTB35, ZC2HC1B, ZC3H14, ZC3H18, ZC3H3, ZCWPW2, ZDHHC11, ZDHHC14, ZDHHC21, ZDHHC7, ZFAND3, ZFHX3, ZFP69, ZFPM2, ZFR, ZGRF1, ZMAT4, ZMIZ1, ZMYM5, ZMYND8, ZNF367, ZNF407, ZNF431, ZNF485, ZNF500, ZNF529, ZNF532, ZNF540, ZNF605, ZNF670, ZNF704, ZNF76, ZNF763, ZNF787, ZNRF3, ZSCAN22, ZSWIM6, ZZEF1
Column: 41467_2020_18987_MOESM6_ESM.xlsx-3-Unnamed_6
Caption: identified somatic copy number variation (CNVs, Supplementary Data 2), structural variation (SVs, Supplementary Data **3**)  Supplementary Data 3

Genes (20): ALK, ARID2, ATRX, AUTS2, CDH4, CDK4, DMD, EP300, EZH2, FBXO11, FGFR1, MAX, MGA, MSH3, MYCN, NIPBL, PTPRD, SHANK2, STAG2, TERT
Column: 41467_2020_18987_MOESM6_ESM.xlsx-3-Unnamed_13
Caption: identified somatic copy number variation (CNVs, Supplementary Data 2), structural variation (SVs, Supplementary Data **3**)  Supplementary Data 3

Genes (26): ABI3, ALK, ARHGEF25, ARID1B, ATRX, AUTS2, CALM2, CCND1, CDK4, CNOT3, E2F6, GREB1, LRRC42, MYC, MYCN, NF1, NIPBL, NLRP12, NT5C1B, NT5C1B-RDH14, NTSR2, PTPRD, RAD51AP2, RAP1B, TERT, TP53
Column: 41467_2020_18987_MOESM9_ESM.xlsx-6-Unnamed_5
Caption: CONSERTING version 1.0 was used to identify CNVs**6**  Supplementary Data 6

Paper: PMC7560655
